Paper: PMC11681937
Source: Rummagene, which extracts columns of genes from supplementary tables. Genes are given as human symbols even where the study used another organism, and not in the table's order.

Column: goae105.nxml-Table_1-Genes
Genes (10): CD46 PLAU ROCK1 F2R ARHGAP35 C1QB CFB PIK3CG BTK LYN

Column: goae105.nxml-Table_3-Hub_genes_and_core_immune_cells
Genes (8): PTPRC CXCL10 IL6 MMP9 SELE CXCL11 CXCL8 CXCR2
